Source: Rummagene, which extracts columns of genes from supplementary tables. Genes are given as human symbols even where the study used another organism, and not in the table's order.

Genes (416): CHCHD5 LHFPL3 KRAS OR10A3 GINS2 NEUROG2 LIPT1 KBTBD7 TAT AKAP11 GNG4 PMFBP1 CAPN1 NMU JMJD8 CNKSR1 ACSS3 PLEKHA4 ZBTB6 SRR KCNAB3 RSPO2 SETDB1 RBM44 RASGRF2 CERS2 DZANK1 CCDC158 DTX2 PAPLN NASP SLC2A8 MYO15A PLEKHM1 CISD2 FSAF1 NKAIN1 RXRB SWAP70 CLMB B3GALNT2 SATB1 SIRPA CENPV CD68 PPP1R15A DISC1 LAMP3 ARNT OR8S1 CRHR1 MIEF2 UPK3B CCDC25 REV1 LCA5L OTX1 FBXO42 RABGAP1 NEGR1 INA DESI1 TGM5 BHMT2 SLC4A8 APMAP THNSL2 NRG3 OLIG2 TCAP POLR3H ATL3 BCL2L10 GNMT EMB BPTF FADS1 OGFOD2 TNNT2 PM20D1 RHOT2 LAT SMPD2 LANCL1 TULP2 A4GALT SPECC1L NOPCHAP1 PGAM5 RTN4 TSC22D4 HIBADH SH3BGR STON1-GTF2A1L SF3B6 ADAM15 STARD3 PTGER3 ZC3H7B BTBD1 SKIL EXOG RGPD8 ATP2A1 DCN FGL1 SLC6A7 ECE2 EPCAM RNF114 CYP51A1 EFNB2 HOMER3 CORO6 GID4 EZR CPEB1 STAG3 FIGN DLEU7 DENND3 GNB5 PTPRN2 CD52 CCDC17 GALK2 ALMS1 UBXN11 SLC27A2 NPSR1 SPI1 BUB3 SAP30 CLEC18C GADD45G MED1 RAB3C SANBR UBLCP1 TRIM37 MBNL2 RPL10L C1orf115 HSD17B12 P2RX2 NIP7 RPTOR VCL CBX1 TRPS1 ALKBH3 PILRA STOX1 ZFHX3 PPM1B BRDT ERMARD CCSER2 PRSS35 YIPF4 GCC1 OTOL1 TRIM27 PPARGC1A EXD1 TRIB3 FBRSL1 MKRN1 TMEM258 USP13 FADS2 GOSR1 MEI1 FZD7 SLC25A37 C17orf58 FA2H SNRPC ZNF324 MYO5C BANK1 AP4E1 STAM2 MRPL30 LGR4 PILRB ANGPTL2 SSH2 NUAK2 ASCC2 WRAP53 ATP8B4 LBH PCDHB5 NR5A1 SIRPB1 PRSS3 EP300 DEMA1 PASK PDIA3 ACTR1B RNASEH2B PNMT NDUFS1 ZNF593 SPACDR CBFA2T2 TMEM131 CEBPZ GUCD1 CAB39L SYT10 SNTB2 TEX10 FBN3 TXNDC9 CDH9 CTSK TSGA10 SYCE1L EFNA3 DOC2A SULT1A2 STARD10 MLLT11 SERGEF HEATR6 NUP160 MLYCD ZKSCAN2 SREBF1 SCAMP2 CTSS ZSCAN29 CNTNAP1 PPIP5K1 C1QTNF4 LSM1 ST6GAL2 NOA1 LEPR NPC1 LY75-CD302 PAQR9 SKA2 TM9SF2 SOD2 ELSPBP1 TUBG1 PGAP3 PPP1R14A SUMF2 LEAP2 CASP9 LATS1 YTHDC2 PCDHB7 CKS2 TUBG2 SMCR8 B4GALNT1 ITPKC RPL9 COASY SLC26A9 CUL3 VAMP5 NFE2L2 PPP6R3 KCTD13 FBXL20 KLHL23 CA5A AMT VPS4A HDGF SEC23B ADH5 UBASH3B GOSR2 FAHD1 SNAI1 LY75 NYAP1 FUT2 SCRG1 NQO1 CREB3L1 ABLIM3 TNFSF13 RPL12 GABRB2 ZC3H3 SNF8 CRACDL AP1G1 CCS L3MBTL2 CPS1 MEPCE HACE1 ZDHHC24 NRP2 RNF213 TRAPPC1 ESCO2 ZNF721 ARHGEF10 GINM1 FSTL4 WWP2 TMEM18 BPNT2 CENPE UPB1 EPHX1 ATXN1L TNXB ME1 PDHX ZDHHC8 RTP5 OMG G3BP1 CPLX1 EPHX4 ATAD2B MAPK6 DNAH2 TOM1L2 ORC5 ZCWPW1 CYRIA GLDN LRRC37A FES TEX14 ZNF79 PLA2R1 MRPL38 TSPAN9 PCK1 CSTF3 DOK7 MTHFS MYLIP SMIM19 EFCAB5 KLHL29 SMUG1 RAPGEF6 GNL3 SPDYE3 SLC20A2 PCDHB10 CALU KCNK3 NUP43 ZNF408 NALF1 MRPS33 LIAS RBM27 MEIOB HLA-B LAMA2 LRRFIP1 GPX1 LEO1 HADH NUFIP2 PDE4B SDR9C7 KPNA2 TMEM63A GRK6 PFN4 ABCC5 TAP2 EMCN ZNF703 ANPEP SYNGAP1 TRIM52 PTPRS FAM13A HEATR3 DDHD2 CSDC2 SPG7 SLC30A9 PRR14 HSD17B1 METTL25B ACAD11 IFFO1 ZFP36 RPS17 MAPT DRG2 LYSMD2 MLF2 SAT2 TBX6 CMPK1 ASPHD1 HSD17B14 CLEC18A EML3 ACTG1 KIF16B MUC4 SULT1A1 HORMAD1 C12orf76
Column: 41467_2021_25392_MOESM9_ESM.xlsx-Sheet1-Unnamed_2
Caption: HEIDI P > 0.05; GWAS P < 5 × 10−5. For example, at locus 1**6**  Supplementary Data 6

Genes (32): ZC3H7B PRR14 LAT ATXN1L ECE2 NQO1 PLEKHA4 DDHD2 ATP2A1 TBX6 CSDC2 TAT WWP2 WRAP53 SNTB2 METTL25B NIP7 HDGF LSM1 POLR3H NUP160 RPL12 TULP2 TNFSF13 PLEKHM1 CRHR1 CD68 LRRC37A NR5A1 ZNF79 DOC2A C1QTNF4
Column: 41467_2021_25392_MOESM8_ESM.xlsx-Sheet1-Unnamed_2
Caption: and fetal brain identified 21 genes at 18 loci across the genome (PeQTL = **5**)  Supplementary Data 5

Genes (21): EFCAB5 CCDC17 PTPRN2 PHACTR4 NUP160 PENK HLA-B TBC1D2 XKR6 ELL ASCC3 CACNA1A SPI1 CHP2 CDC20 MAP3K14 GPX1 MCF2L ZNF772 MTCH2 AMT
Column: 41467_2021_25392_MOESM10_ESM.xlsx-Sheet1-Supplementary_Data_7_AUD_genes_that_also_replicated_in_DPW_SMR_analysis; 41467_2021_25392_MOESM7_ESM.xlsx-Sheet1-Unnamed_2
Caption: 5 × 10−8; P-SMR FDR < 20%; Heidi >0.05 [Supplementary Data 4; Supplementary Figs. **7**]  Supplementary Data 7

Paper: PMC8379159
